Paper: PMC8110929
Source: Rummagene, which extracts columns of genes from supplementary tables. Genes are given as human symbols even where the study used another organism, and not in the table's order.

Column: Table_1.docx-0-Unnamed_0
Caption: mix (Takara Bio Inc.), following the manufacturer’s instructions. Primer sequences are described in the **Table S1**  Click here for additional data file
Genes (6): CD274, IL6, TNF, VEGFA, IL10, IDO1
